Paper: PMC10515877
Gene lists read by software from the paper's tables and supplementary files (Rummagene). Names were converted to human gene symbols, whatever the organism studied; row order is not kept.

Column: media-7.xlsx-Up-TF
Caption: Nonessential-Nonessential pairs, and 135 Essential-Nonessential pairs, i.e., neighboring hub pairs that have opposite essentialities (**Table S7**)
Genes (91): ARID3A, ARID5B, ATF3, BACH1, BACH2, BATF, BCL6, BPTF, CEBPD, CIC, CREB3L2, FOS, FOSL2, FOXK2, FOXO1, FOXP4, GATA1, GATA2, GTF3A, HIF1A, HLX, HMG20A, HOXB2, HOXB3, HOXB4, HOXB5, HOXC9, IRF1, JUN, JUNB, JUND, KLF2, KLF6, LCOR, LCORL, LIN54, LYL1, MAFF, MAFG, MAFK, MAX, MEF2A, MEF2C, MEF2D, MEIS3, MITF, MLX, MNT, MNX1, MTF1, NFE2, NFE2L1, NFE2L2, NFIB, NFIL3, NR1H4, NR2F6, NR3C1, NR4A1, NRL, POU2F1, PRDM1, RELB, RHOXF2B, RUNX1, SOX5, TBX19, TEAD2, THAP12, TRPS1, USF2, XBP1, ZEB2, ZNF182, ZNF219, ZNF224, ZNF250, ZNF280A, ZNF317, ZNF433, ZNF440, ZNF467, ZNF584, ZNF613, ZNF649, ZNF653, ZNF69, ZNF786, ZNF787, ZNF79, ZSCAN9

Column: media-7.xlsx-Down-TF
Caption: Nonessential-Nonessential pairs, and 135 Essential-Nonessential pairs, i.e., neighboring hub pairs that have opposite essentialities (**Table S7**)
Genes (106): ATF4, ATF5, ATF6B, CTCFL, DNMT1, DPF3, E2F1, E2F2, E2F4, E2F6, E2F8, ELK1, ELK4, ESR2, GFI1B, GLIS2, GMEB1, GRHL1, GTF2IRD1, GTF3A, HINFP, HIVEP1, HMBOX1, HMG20B, IKZF1, KDM2A, KLF1, KLF11, KLF15, KLF3, KLF6, KLF9, LCORL, LIN54, MEIS1, MYBL2, MYC, NFAT5, NFATC2, NFIA, NFYA, NRF1, PATZ1, PAX9, PBX2, PRDM15, PRDM4, RBAK, RREB1, SALL2, SETDB1, SOX6, SP1, SP2, SP3, SP4, SREBF2, STAT5B, TAL1, TCF12, TCF3, TCFL5, TFAP4, TFCP2, TFDP1, TFDP2, TGIF2, THRB, TP53, ZBTB17, ZBTB44, ZBTB7A, ZIC2, ZNF100, ZNF121, ZNF143, ZNF211, ZNF213, ZNF219, ZNF282, ZNF283, ZNF304, ZNF320, ZNF33B, ZNF343, ZNF41, ZNF417, ZNF444, ZNF467, ZNF485, ZNF501, ZNF519, ZNF525, ZNF574, ZNF586, ZNF595, ZNF611, ZNF674, ZNF681, ZNF697, ZNF740, ZNF749, ZNF765, ZNF770, ZNF783, ZSCAN22
